Paper: PMC12847983 (part 2 of 3)
Gene lists read by software from the paper's tables and supplementary files (Rummagene). Names were converted to human gene symbols, whatever the organism studied; row order is not kept.

Column: 41419_2025_8296_MOESM5_ESM.xlsx-DHX36_IP_down-Gene_name
Genes (1248): MYO1B, CCNT1, FAM161A, ERRFI1, MAP1B, PPM1K, TPP1, YLPM1, PDK4, LPGAT1, QRICH2, HCFC1, ARB2A, PRPS2, PLA2G4A, SIK2, CCSAP, POLE3, KIF2A, TCEA1, PNRC1, PCGF5, CALCOCO2, ACTMAP, TRIM2, SERINC3, MYOZ2, RAB6A, MFAP3, ZKSCAN2, PXMP4, ZNF703, APC, TLE4, ZNF850, PIGU, STAU1, AMER1, PRXL2C, IRF2, RAB11B, MGA, SLTM, DAAM2, MYL9, COTL1, SCD, RREB1, LYPD3, PRIM1, CDC27, VRK2, ID4, PARN, CCDC14, ZNF280B, RBPMS, PRKDC, HELZ, CNTRL, MRPL19, MFN1, NPAT, POGLUT3, ATP6AP2, SECISBP2L, RAD21, CXXC4, MRPL50, GPATCH11, PCNA, ERO1B, SIAH1, KCTD10, HOXA13, MIS12, DCTN4, AKAP12, LRRC8D, TTC34, INTS12, TUBB4A, FAM180B, SKAP2, DCUN1D4, CCDC88C, PRAF2, DPY19L3, CPNE3, QSER1, CNEP1R1, ZIC5, GINM1, ANP32E, CASP2, ETFRF1, FOXJ3, SLC30A3, TRIP11, GPATCH8, MMACHC, CCDC12, CEP120, COX10, S100A6, YPEL5, NRIP3, KLHL28, KDELR3, MYCBP, PSMD5, CAPZA2, SHROOM2, PPP1R15B, ZNF726, DAAM1, PAF1, WDR36, MTPN, GPM6B, ZCCHC8, SP1, TMEM69, KIAA1143, NCOA6, SSH2, RIPPLY2, CDK8, ZNF595, SGPP1, CARD6, RBMS3, MEF2C, LRIF1, SERPINE2, USP15, INTS13, NES, ZBTB1, COX18, SYF2, HERC6, TMEM97, TMEM209, FAXDC2, USP46, HSPA4, CAMK2D, POLR1G, RNF13, FYCO1, TSSK6, LIMS1, MRPS31, PRSS16, ZDHHC18, VBP1, TAF13, SEC14L1, PCLAF, DESI1, KANK1, SCOC, SC5D, ZNF346, GCLM, CHD7, DHX40, MSL3B, DNAJB4, CEP250, BTF3L4, PPIC, GLCCI1, JAK3, POTEF, TTC32, ZNF275, FBXO3, H2AC13, CYB561A3, DDX10, ENDOD1, CFAP97, HMGN5, NUCLEOLIN, KAT6A, CRCP, R3HDM1, DNM1, TUBGCP6, SEMA6A, LIMS2, HOXA4, NEK1, NXPH4, WDR48, YBX1, H2AC25, TLK1, OSBPL9, POLR1F, SLC25A16, GLIPR1, RGS5, ASAH2B, SEMA5A, DSP, TRANK1, NMNAT1, DEPDC1, CREB3L2, AASDHPPT, NEFL, FBXW11, PEX19, HMGXB4, ZBTB8A, THAP5, TMEM106B, SPDYE3, ABCD3, HOXB2, STOM, MED4, EHHADH, PPP3R1, STX11, RNF38, PAX3, RELCH, FHL1, ZFHX4, KLF12, MND1, RTL8A, CPSF2, CGNL1, ATXN7L3B, ZNF770, GLUD2, EAF1, PLEKHA4, GOLGA7B, ZCCHC14, FBXL5, SLC17A5, MRPS10, KPNA3, PTP4A1, HIVEP1, CCSER2, ARID5B, HAUS6, MT-CO2, SLX4IP, KCNJ10, FGF14, SNX10, LTV1, CALML3, PPFIBP1, PRDX1, CHRAC1, CENPE, CMTM6, PWWP2A, SCAMP4, SCAF4, H1-0, C5orf22, MYLK, FOXRED2, PYGL, SEPTIN6, GNS, MMGT1, SPTY2D1, RNF2, MTFR1, DLC1, ATP6V1A, SREK1IP1, ZNF43, UBE2D1, NKAP, ZNF562, ZBTB26, MAP3K21, RNF40, KLHL11, FASTKD5, SMYD5, CRTAP, C9orf43, AFF4, SORBS2, ATF7IP, MINPP1, MT-ND2, AKAP11, MRPL39, TTC33, HMGA1, TOMM20, CHP1, DUSP22, CCL2, NBR1, HJURP, CDK6, ASF1B, RMI1, GCSAML, MYEF2, NFIA, PEX11B, BASP1, METTL8, RSL1D1, SLC19A2, MORC4, USPL1, AKIRIN1, EDEM3, NEK2, SPRY4, LIN52, POMK, FRS2, USP33, LGALSL, TTC14, RNPC3, POLR2A, EPM2AIP1, SELENOI, SH3BGRL3, KIF20B, ATP6V1G1, ERGIC1, SNAPC1, PYGO2, SAMHD1, MT-ND6, SLC25A22, OSTC, PPAT, CEP70, KIT, MT-CYB, ZNF329, NUFIP2, NUDT15, APOLD1, CSMD3, SKA1, GNL2, EIF4G2, EFR3B, ATG14, EGR1, SYNC, ZFHX3, PDK3, VTI1A, SLC25A15, MED1, ARID2, MT-ATP6, NEDD4, DDX60L, JAZF1, CIT, GXYLT2, DEPDC1B, U2SURP, TBCK, BLTP3B, NUMA1, NFE2L2, PRKCB, SEPTIN11, BCAP29, WDFY1, RAD51AP1, SGO2, ARL15, ZBTB38, TLCD2, THOC2, GPR19, MT-ATP8, HIP1R, TAX1BP1, TMEM230, ATP1B2, RAB23, GOLGB1, CEP350, RAB31, MAP3K1, EMC2, KIDINS220, LCOR, ZMAT2, ZSCAN22, COMMD8, TASOR2, FRK, SMC1A, TFAP2A, MED24, SLC6A15, VHL, PPWD1, NUP133, MAMLD1, ZNF433, BNC2, LEPROT, RAB3A, UBE2W, NICN1, TFAP4, FBXO32, SEC62, HACD2, ELOF1, NDRG3, FANCB, ARHGAP1, CDC7, NUP214, TP53INP2, MEGF9, MAML2, SIN3A, ACTC1, LENG8, ZNF746, BARD1, HMBOX1, ZNF417, LRRC40, DCPH1, KIF3A, LRFN5, MYH14, BORA, GGA2, LNPEP, GNG12, EHD2, SMIM14, FN3K, TGDS, SLC26A2, MAP1LC3B, CREBRF, YPEL3, HOXC6, SEMA6D, PRKAR2A, PPDPF, RFC3, FAM184A, KDELR2, PCBP2, EEIG2, HIVEP2, SNAP23, ZFAND5, VCL, ACADL, BTBD19, EMSY, CCDC77, ZNF121, LMAN1, RBMS1, RAB2B, RCAN3, PDE4B, LRRC3, ZNF407, KYAT3, SNAI2, REST, MAP1A, LBR, SUSD6, RAB14, SPTAN1, EFR3A, SPRED2, NEK7, LRRC8B, PPP3CB, PEX3, BNIP3L, MAP2, PAPOLG, AHR, NEMP1, HSF2, ZXDB, MAGEC1, DNAJC3, PDCD10, AREL1, IER3IP1, RAP2C, ZNF326, ZBTB33, MARCHF7, ZCRB1, HAT1, TCF20, NUP43, SAXO6, GPATCH4, CCP110, LEF1, ZNF580, HAS2, ZBED3, SON, CD164, YWHAZ, FAM107B, MT-ND4L, RGS2, MAST4, KLF9, KIF5C, NOVA1, USP54, CELF2, GINS1, MTRES1, GPR3, CCNK, ZNF536, ST6GALNAC3, RO60, ZNF148, PRPF8, PDIK1L, EEIG1, AFF1, CAPZA1, MBNL2, UHMK1, NUP205, ADH7, ZMYM1, EFNA1, FHIP2A, ROR1, ZNF791, MDM4, NMD3, ACAP2, RHOBTB3, GPALPP1, TRMT11, POT1, RECQL, EP300, CAMK2N1, POC1B, BET1L, CCND2, PPFIBP2, NAE1, ATP6V0D1, NAP1L2, OGFR, CTR9, MED21, E2F7, SMIM30, SEC24A, LYAR, DPAGT1, EIF1AY, NUF2, UBE2E3, N4BP2L2, ABCE1, TAF2, YTHDF3, CP, KLHL23, TGIF2, NCKAP5, SNAI1, SENP1, S100A1, NRXN3, SLC39A6, FIGN, PTPRA, FOXO1, TAB3, WBP2NL, METAP2, ZBED5, GMFB, PCGF2, NCOR2, NCOA4, SERINC5, SH3BGRL, SDCBP, PRDX3, MBNL1, CEP57L1, ZNF440, TNFRSF21, ZBTB21, ARHGAP11A, C8orf88, ISCU, PFDN4, DIPK1A, YWHAE, ITGAM, DUSP6, ARHGEF38, FOXN3, GPRIN3, SLC30A9, GOLGA1, DDIT3, NPM1, LSM12, SNIP1, CSNK1G3, MREG, ZNF280C, NFKBIA, CDC50A, RANBP2, PHACTR4, MT-ND1, AP3M1, ESF1, H3C8, MRI1, NOL10, UCP2, PTMA, S100A4, ARFGEF3, OFD1, ATP1B1, TIGD2, PEG10, PSMD1, ZBTB4, ANKRD26, CREG1, ARRDC4, DRC9, STRAP, RICTOR, FBXO5, SPESP1, CHM, PRDM2, CBX3, WRN, C10orf88, CETN3, ODF2, STXBP4, ZNF493, TP53BP2, ZNF670, ETS1, DCAKD, SLC7A8, PIGK, TNS2, ZNF318, PCED1B, TICAM1, E2F3, NSRP1, EIF4E, RLF, FAM8A1, COPB1, H3-5, SOX13, SLC35A5, PIK3C2A, TGOLN2, DHCR24, FAM135A, DENR, TWF1, ZNF277, FMN1, PRKX, KAT6B, ZNF699, RAB13, LAMTOR3, TLCD4, AMD1, B3GNT2, SCARA3, ZNHIT6, H2AC16, LCLAT1, ZNF26, CALCOCO1, MT-ND3, LAS1L, DLG5, NR4A3, MDM2, DENND4C, AZIN1, NIN, AK3, PBDC1, SERTAD2, CD58, SDAD1, H1-3, ERCC4, MAX, CHMP2B, RLIM, UBE2H, NECAB1, NFYA, HIF1A, BBOF1, PLEKHF2, NCAM2, LNPK, SMC2, WDR33, SEPTIN10, TCEAL4, SLC1A5, AMMECR1, ZC3H15, ANXA1, YIPF6, CTLA4, ERP44, SEC31A, NRIP1, HMGB2, CEP97, RBBP9, SMPDL3A, ATP7A, MYO6, ZNF772, ZNF292, ORC6, HMGA2, EEF1AKMT3, PROSER1, SCML1, MYADM, CCNI, RPL10L, SLC35C1, PREPL, SUMO1, DPYSL2, ANP32A, SUCLA2, BRI3BP, PHIP, DAP, RNF125, PDHX, BCL7A, TRAM2, UBLCP1, ZNF830, C20orf96, RBBP8, MAP1S, MAPRE2, HOXA3, TCHP, ZHX2, SLC4A5, CNOT8, FERRY3, ZBTB6, EIF2A, RBMS2, ASB4, PPP2R5E, DNAJC21, EIF3A, PTBP3, ANP32B, RBPMS2, DAZAP2, NAMPT, ZNF136, CCDC34, AFP, CWC27, PELI1, BCCIP, CEP290, PPARGC1A, RANBP6, HDIP1, MPHOSPH6, RTN3, PTCD2, EFCAB5, BRCA1, DDAH1, AMOTL2, C3orf38, ZNF518B, MED18, EXOC5, ACADM, NCEH1, CMPK1, CEP152, BHLHE40, IL18BP, RBM25, PNISR, PRMT9, ZNF70, TSNAX, ATF7, GOLT1B, KIF26B, PLEKHA1, DTD2, RBBP4, TENT2, DUSP3, SLC35G1, B4GALT1, SLC25A44, DDR2, VGLL4, TCF12, DLD, RFX7, IMPA1, ORC3, ZNF777, MSL2, DIPK1C, MAP7D2, PLAGL2, SCAF11, AP3S2, KANTR, LRRK2, TLR4, CCDC136, ZNF106, KCTD7, NCCRP1, GATC, GNL3L, TAF3, NREP, BTG2, EIF1AX, CALD1, GID4, TUG1, RAP1B, DCAF16, CDK5RAP2, MFAP1, TCF7L2, PRKACB, PTER, RSRP1, MED14, FAM76A, SNRPE, PYGO1, OTX1, SLC71A1, NRSN2, SLC48A1, LUC7L3, TRAK2, RAP2B, FIGNL1, PACS1, HPS3, POLR3GL, TAF9B, UMAD1, SYNE1, ZSWIM1, ASNSD1, ADGRG6, MT-CO1, EIF2S3, PPP1R2, CRY2, ERC1, POPDC1, OXCT1, ARL2BP, ARHGAP18, MEAF6, SLC35A3, AHNAK2, CTDSPL2, HDAC2, PSMG2, LRCH3, STX12, NFAT5, H2AJ, PPM1G, RASSF3, EPS15, SCAMP1, RNF20, POLR2B, PNPO, UACA, NECAP1, VPS45, AFF3, KRAS, ACTL8, MAPK1IP1L, ARCN1, SMNDC1, ISCA1, NET1, MAPK6, DKK2, LIPT1, EFCAB14, EBAG9, SHROOM4, SFT2D2, BTBD1, NAP1L1, LMLN, RFK, TRIM44, SCAF8, RAB3B, ZNF714, TRMT10C, RCOR1, SLC39A10, MT1B, CSNK2A2, TPR, KLHL9, STIL, RAB18, AMOT, FANCM, GCC1, MTRF1, RIMOC1, RAB8A, SLC10A7, CEP128, ZFP36L1, GDPD1, TMCC3, MCC, TMEM248, KIF16B, SH3BGRL2, LDLRAD3, CCDC121, ATF2, ETV1, VAMP2, PARP14, VIRMA, ASXL2, ABLIM1, IMMT, AKAP9, SLC26A4, RBM24, TMEM109, CISH, COQ10B, CKS2, SNRK, LARP7, PLS3, SLC35A1, ARPP19, KLHL26, PABPC1, CEP85L, VAMP7, IFITM2, FYTTD1, RPRD2, ZRSR2, ZWILCH, NCOR1, CS, ZC3H8, LZTFL1, PLBD2, PHAX, TRNT1, PALLD, NHSL2, GAS2L3, MT-CO3, KIF20A, SSR1, NCOA2, EIF4A1, SPATA2, TBC1D13, GATM, BRIP1, JKAMP, ZEB2, QPCTL, SPRY2, FBXO34, TRAPPC2, MT-ND4, SHISAL2B, CDK1, RDX, P2RX7, AIMP1, COPS2, MAP3K13, PAK2, OBI1, EFCAB7, PI4K2A, ABRAXAS2, TMED7, PKN2, EPHA3, ZNF529, PTPN14, RND3, ALMS1, CCNT2, SMAD9, ZNF583, PPIL4, RNF11, FANCL, ZKSCAN8, CCNE2, ERCC6L, HAUS2, DTX3L, KCTD21, LGALS3BP, CHMP3, PPP6C, ITPRIP, RMP64, PLP1, RBL1, AKAP13, ZNF738, MYH10, FAM111A, ATG5, ESRRG, ZNF805, DCAF12, ROCK1, ANXA3, PNPT1, TMTC3, AP5M1, TSC22D2, GIGYF2, ABHD4, SASS6, BNIP2, CUX1, ZBTB20, ZBTB44, LIX1L, CNOT4, LPP, POLR2M, TOR1AIP1, LIN7C, DCP1A, EIF4EBP2, AP1S2, XRCC4, FAM217B, STARD7, CD46, DBT, CLDN12, STK38L, SHTN1, HSPA1L, WDR31, MAP1LC3A, BLOC1S6, ENAH, CILK1, EFNA5, LAMP2, SPC24, NPTN, SMARCAL1, ALDH9A1, USP37, PAG1, ALDH6A1, GPR157, UBQLN2, SLC35B4, ACTG2, GOLGA2, ATAD1, UTP23, CNTLN, CPT1A, TET2, FOXN2, TMEM267, TRIO, CFAP418, BLCAP, MGRN1, TFAM, F11R, MED28, TMEM50B, ASPH, LIMA1, PAFAH1B2, PNN, SLC30A7, PRRC1, LIMD1, MYLK3, ITM2A, MOSPD2, EXOSC9, LDB2, CEACAM1, C1orf198, UBE2V2, TSHZ1, MT-ND5, USB1, MCCC2, CNN2, MSL3, UBE2N, TBC1D5, LDB3, NXT2, IL1RAP, CCN2, PHC3, MATCAP2, SNAP25, ZNF426, CUL4B, ZC3H6, CALM1, ZMAT3, ZNF799, FNIP1, FADS1, SNRNP70, TM9SF2, PRUNE2, C4orf46, SPOCK2, DONSON, PCNT, TENT5A, CENPF, DYNC2LI1, DENND6A, PAK1IP1, PDZD8, LHFPL6, KDELR1, WASF1, CD9, RPL7L1, SCD5, DDIAS, RAG1, NBN, RERE, PRR11, KIAA1958, SMAD5, IFNGR2, FAM171B, RAB5B, PDP2, ZNF551, BACH2, WDCP, LYRM7, CCDC25, PTTG1IP, PHF6, KDM5B, CEBPZ, PMP22, PABIR2, ZBTB41, FRMD6, DDX20, HOXA1, FOSL1, KPNA5, SLC38A2, PAICS, STX17, ADNP, FASTKD2

Column: 41419_2025_8296_MOESM5_ESM.xlsx-DHX36_IP_down-Ensembl_Gene_ID
Genes (1220): CCNE2, NUFIP2, WRN, ZBTB44, MAP3K13, ZFHX4, CYB561A3, DBT, ISCA1, LRRC40, NFYA, ORC6, VTI1A, KIF16B, NAP1L2, TRIM2, ALDH6A1, EIF1AY, FN3K, ESF1, CP, SSR1, SEC14L1, KAT6A, MED1, PI4K2A, CEP350, STX17, ZBTB1, SCD5, SNIP1, DNAJB4, NICN1, NMNAT1, CHMP3, PPARGC1A, KIF3A, MTRES1, EIF4G2, PRRC1, HSPA4, PARN, HOXA3, STX12, CENPF, EFNA5, ATXN7L3B, SLC19A2, AIMP1, CWC27, MYO6, BBOF1, LOC107984365, CASP2, FGF14, PDIK1L, SEPTIN6, RAP2C, LDLRAD3, IRF2, ZNHIT6, CREBRF, ZFHX3, ARRDC4, JAK3, ATP6V1A, PIGK, LCLAT1, ZCCHC14, STOM, RASSF3, ZNF70, SPRED2, PACS1, SERTAD2, THOC2, PPM1K, FAM8A1, AP3S2, NCOA2, MAST4, EFR3B, SPDYE3, STK38L, KIF5C, NOL10, ARCN1, ZNF106, BCCIP, RBPMS, PTMA, CMPK1, NREP, ATF7IP, DENR, SYNC, H2AJ, PMP22, ZNF580, SLC25A16, PRKAR2A, CEP70, GGA2, HMGB2, LYPD3, PRKACB, KLHL26, ODF2, TMEM230, MED24, C20orf96, FAXDC2, C10orf88, BRI3BP, SERINC3, FAM184A, CTR9, HAUS6, MRPS31, NR4A3, ZNF518B, PPWD1, EDEM3, MCC, MYLK, TGOLN2, CPSF2, TBC1D13, RFX7, HAS2, CCNK, CRY2, SLC25A15, NDRG3, FYCO1, RBMS1, PEX19, DKK2, PLEKHA4, ZMAT3, MARCHF7, POLR2B, MYH10, GPATCH8, ZNF26, CFAP97, REST, HAT1, MAP3K1, ATP6AP2, LAMTOR3, MMACHC, LTV1, ARFGEF3, ZNF699, ACADL, IFITM2, TGIF2, KDM5B, CALD1, TRAM2, PAFAH1B2, UBQLN2, UCP2, GINS1, EFCAB14, CETN3, TASOR2, VPS45, TCF20, MAPRE2, COPB1, ZNF121, CCDC88C, SP1, TMEM106B, SPC24, LPGAT1, DAAM2, TMTC3, ZSWIM1, ZNF791, FBXW11, RAP1B, GDPD1, EIF4A1, SKA1, EGR1, STRAP, PPDPF, ENAH, SHTN1, TENT2, MIS12, RNF38, ABHD4, TRMT10C, SOX13, TUG1, KCNJ10, CCNI, MAPK6, HACD2, EMC2, CARD6, ASB4, BARD1, RCAN3, SC5D, SMAD9, ETFRF1, EPS15, PPP1R15B, BNIP2, RFK, DCAF16, ITGAM, CDK6, ZHX2, POGLUT3, BTBD19, AK3, RHOBTB3, SLC35G1, USP15, AP3M1, RNPC3, VAMP7, UBLCP1, LEF1, KPNA3, YLPM1, TUBGCP6, RDX, PPFIBP2, CD46, CHM, HAUS2, CD58, ADNP, NET1, RICTOR, SENP1, ASAH2B, RMP64, SMIM14, CDC50A, SMNDC1, SON, DENND4C, ZEB2, PLS3, KLHL28, MND1, BTBD1, H1-3, WDR33, SLC6A15, POLR2M, SLC35B4, NFIA, RNF40, NPAT, IMMT, TLK1, C3orf38, TTC34, KRAS, ZBED5, ZBTB26, AMMECR1, YTHDF3, NEMP1, ZNF318, H2AC25, AZIN1, CHD7, DIPK1A, UBE2H, TWF1, PYGO2, CHP1, FBXO3, MRPS10, MMGT1, TBC1D5, PCNT, SLC39A10, SEC31A, E2F3, H3-5, MGA, BNIP3L, ZNF136, GCLM, RAB23, HJURP, ROCK1, UBE2V2, TP53INP2, RBMS2, CUL4B, NCAM2, EEF1AKMT3, NCOR1, ZNF799, SYNE1, MAP7D2, RBBP8, SLC38A2, TMEM97, KLHL9, PRR11, CMTM6, XRCC4, TOMM20, PABPC1, QRICH2, CHRAC1, MYL9, SH3BGRL2, DYNC2LI1, CCN2, SLC7A8, LIMA1, NEDD4, R3HDM1, AKAP9, AFF4, ZNF426, PPIL4, ZBTB6, ATP6V0D1, JAZF1, DDIT3, UBE2W, SECISBP2L, EIF1AX, EBAG9, PTCD2, BCL7A, CALML3, S100A1, DHCR24, PRSS16, CENPE, RGS5, DPYSL2, WDR48, ATP7A, NXT2, MFAP3, KIAA1143, ATF7, FASTKD5, METTL8, GPM6B, SMIM30, CEP290, RAG1, TP53BP2, DAP, DLC1, PROSER1, FERRY3, RCOR1, AHR, ANP32E, LIPT1, ATP1B1, C4orf46, RBMS3, DLG5, ZNF346, DDX60L, TSSK6, HMGA1, PLEKHA1, HSF2, MDM4, C5orf22, PAPOLG, CUX1, SPRY2, KDELR2, MRPL50, NEK1, ZMYM1, EEIG1, POTEF, ZNF830, PDP2, GCSAML, TCHP, CELF2, MAGEC1, NHSL2, AP5M1, MFAP1, FAM171B, ZNF43, CTDSPL2, NOVA1, FOSL1, NCOR2, ZC3H6, ST6GALNAC3, CDK1, FBXO34, NES, KIF2A, CIT, SPRY4, POLR1F, RAB13, CNEP1R1, TMEM267, ZSCAN22, PRXL2C, PELI1, HCFC1, PDZD8, ZBTB33, KDELR3, FAM180B, PRKCB, ARL15, CEP57L1, SNX10, RNF11, TPR, KPNA5, TFAP2A, GPR19, CCP110, OSTC, PSMD1, HOXB2, KLF12, BACH2, PIK3C2A, TFAP4, SLC17A5, SLC39A6, RAB6A, ATG5, EIF4E, ZNF738, SH3BGRL3, PALLD, GXYLT2, ADH7, NFAT5, MFN1, TCF12, MRPL39, ZNF407, FASTKD2, S100A6, ZNF417, ALDH9A1, YPEL5, PXMP4, SDAD1, ETS1, SMC2, PLA2G4A, GOLGA2, DAZAP2, JKAMP, DUSP6, FBXL5, NEK2, EIF2A, LIMS2, EPHA3, ERGIC1, ARHGEF38, NIN, CCDC14, NUCLEOLIN, INTS13, AMOTL2, ZIC5, LENG8, NUF2, FRK, DDR2, CFAP418, TNS2, ZKSCAN8, TOR1AIP1, SPATA2, CNOT4, ANKRD26, DNM1, MEAF6, DDIAS, POT1, MAP1B, ZXDB, ACADM, HIVEP2, CNN2, P2RX7, SAMHD1, GNL2, PAK1IP1, FANCB, MED4, DCUN1D4, USP37, NAE1, CAMK2D, BHLHE40, PBDC1, MTPN, SELENOI, FBXO32, SLX4IP, DEPDC1B, RECQL, FRS2, MYCBP, FMN1, SCOC, NAMPT, WDCP, OTX1, MYEF2, OBI1, MRPL19, NUDT15, B4GALT1, AMOT, LDB3, PCNA, RGS2, YPEL3, EP300, SCD, POMK, ASPH, GPR3, DCAKD, CCDC25, U2SURP, HSPA1L, ZNF493, SEMA5A, BTF3L4, SASS6, BNC2, PYGL, ANXA3, CREB3L2, RAB5B, CCNT1, SEMA6A, PARP14, PNN, LHFPL6, CD164, MYADM, NRXN3, UBE2N, MDM2, FHIP2A, BLTP3B, NUP43, SLC30A3, FAM135A, MEF2C, HMGN5, ZNF292, ABCE1, SGPP1, RBL1, RSRP1, NRIP1, RELCH, WASF1, ZNF777, TMEM209, NUMA1, PDE4B, ZNF433, RAD21, RBPMS2, USP46, TMCC3, PRAF2, ARHGAP18, LIN52, FADS1, RAB11B, ZNF536, NFKBIA, KCTD7, ZBTB8A, ZFAND5, SLTM, PCLAF, SCAF4, CAPZA1, ZNF772, HDIP1, ZC3H8, C1orf198, AREL1, ERP44, PLAGL2, CNTRL, VGLL4, AP1S2, HPS3, LRFN5, GATM, TMEM69, MREG, PPP6C, ACTMAP, MAML2, CPNE3, NECAB1, RFC3, ACTG2, SCARA3, MAP1LC3B, SCAMP4, TLE4, ZBTB4, RAP2B, LIN7C, KIT, TSNAX, CPT1A, UBE2D1, PTPRA, LAS1L, HELZ, CEP250, ZNF714, FAM76A, OFD1, PEX3, PRKX, RIMOC1, AKAP13, DSP, SUMO1, ASNSD1, DDX20, FAM107B, PKN2, SAXO6, MGRN1, MBNL2, ATF2, KIF26B, TAX1BP1, VHL, SEC62, PSMD5, PPP1R2, YWHAE, KLHL11, PTPN14, OXCT1, GCC1, DUSP3, RAB14, N4BP2L2, ZNF275, SORBS2, SHISAL2B, HIP1R, ZCRB1, DESI1, RMI1, WBP2NL, SPTY2D1, PPP3R1, GPATCH4, YBX1, MORC4, SIK2, MTFR1, MED28, ADGRG6, TAB3, CCNT2, ARHGAP1, LRRC8B, BORA, ESRRG, SPTAN1, KANK1, E2F7, DTD2, UACA, COPS2, TCF7L2, CCSAP, CNTLN, CCDC34, MPHOSPH6, SUCLA2, KLF9, ZBTB41, ISCU, SEPTIN10, LRRC3, RLIM, TM9SF2, CD9, TCEA1, TAF3, DHX40, PLP1, KIAA1958, POLR2A, USP54, RAB3B, SCML1, DPAGT1, SLC48A1, IL1RAP, PAG1, PTTG1IP, PHIP, NCOA6, NUP133, PRDX3, SLC35A5, UMAD1, LAMP2, FIGN, ZBTB38, TMEM248, KDELR1, PCBP2, FRMD6, LYRM7, HOXA4, LIMD1, CDK5RAP2, PAX3, HMGXB4, TGDS, PSMG2, TSC22D2, FAM111A, AKIRIN1, MBNL1, ZNF326, LRRK2, CCND2, SFT2D2, LBR, NPTN, PNRC1, C8orf88, MAP2, CHMP2B, RAB8A, ZNF551, AKAP11, POLR3GL, ATP6V1G1, ZRSR2, CEP128, SLC10A7, ITPRIP, NCCRP1, DENND6A, RAB18, RIPPLY2, AFF1, NXPH4, ERCC6L, HDAC2, LIMS1, RAB3A, RBM24, RBBP9, TUBB4A, RSL1D1, SEPTIN11, SIAH1, SEMA6D, CS, HMBOX1, SLC30A7, NCEH1, TRAPPC2, IL18BP, LARP7, ABLIM1, SUSD6, INTS12, STAU1, PWWP2A, MTRF1, NBR1, SLC4A5, MED18, ZKSCAN2, CALCOCO1, SNRK, TTC33, ZBTB20, ZC3H15, AKAP12, BRIP1, SNAP23, TLR4, FANCL, MSL3, ANP32B, MRI1, RREB1, HIF1A, CEP85L, NRIP3, GATC, ENDOD1, NSRP1, TAF13, PPAT, MSL2, POLE3, MATCAP2, H1-0, GPR157, ABRAXAS2, KIF20A, PEG10, EIF2S3, CSNK2A2, LYAR, CEP97, EAF1, DDX10, PHF6, LSM12, GNL3L, ZNF329, BRCA1, ARHGAP11A, ZNF562, MAX, TRMT11, MAP1LC3A, MEGF9, LZTFL1, FOXRED2, MED14, EFCAB5, PNPT1, RND3, ATG14, CDC7, DUSP22, MAP1S, METAP2, TAF2, APC, TRIO, PYGO1, VCL, ALMS1, PTER, USPL1, RBBP4, UBE2E3, CILK1, TENT5A, STARD7, YWHAZ, SSH2, SLC35C1, BCAP29, DONSON, SLC30A9, THAP5, FYTTD1, ATP1B2, PDK4, CISH, SLC35A3, TSHZ1, USP33, SNRNP70, RAB31, POC1B, FAM217B, SLC1A5, PPIC, PAF1, CRCP, CEP152, RPL10L, NBN, DCAF12, BLCAP, TCEAL4, ZNF529, ZNF440, ID4, GIGYF2, CREG1, KAT6B, SLC26A2, ORC3, ZDHHC18, ASXL2, STX11, CCDC12, PIGU, OGFR, SLC71A1, ZNF850, AASDHPPT, S100A4, F11R, C9orf43, POLR1G, SMAD5, RTN3, RTL8A, MYH14, SH3BGRL, LNPK, FOXJ3, OSBPL9, ACAP2, PTBP3, PNPO, FOXO1, DNAJC3, AHNAK2, PHC3, DCPH1, PDCD10, ZNF277, PNISR, TBCK, LDB2, GLCCI1, SGO2, CEACAM1, KCTD10, LPP, EEIG2, LEPROT, SKAP2, VIRMA, WDFY1, ZMAT2, GID4, AFP, PRDM2, TET2, RAD51AP1, ELOF1, USB1, EIF3A, SLC25A22, ACTC1, PRUNE2, SNAI1, RPL7L1, EFCAB7, HERC6, KYAT3, CALCOCO2, PCED1B, CKS2, LGALS3BP, EHD2, GOLGB1, PRPS2, GOLGA7B, DNAJC21, COX10, SPESP1, VAMP2, SYF2, RNF20, NPM1, ASF1B, ANP32A, COTL1, BET1L, PRMT9, GOLT1B, TRIM44, ATAD1, ACTL8, TRANK1, TMEM109, TTC32, VBP1, RNF13, SNAI2, CCSER2, LRCH3, MAP3K21, KCTD21, NUP214, EIF4EBP2, SREK1IP1, FBXO5, STIL, PFDN4, ERRFI1, ZNF280C, POPDC1, FHL1, TNFRSF21, PRKDC, SLC35A1, GMFB, CBX3, NECAP1, SCAF8, TLCD2, NFE2L2, SIN3A, RAB2B, SMYD5, MT1B, ZCCHC8, SNRPE, LGALSL, ZFP36L1, ZNF148, QPCTL, TRAK2, KIF20B, DCTN4, DAAM1, SERPINE2, WDR31, CLDN12, APOLD1, PLEKHF2, NKAP, PREPL, NUP205, LMLN, EFR3A, LMAN1, RO60, DDAH1, NAP1L1, LRRC8D, KIDINS220, SPOCK2, CEP120, SERINC5, DIPK1C, PHAX, EXOSC9, ERO1B, ETV1, GLUD2, HOXA13, SMARCAL1, TICAM1, BASP1, EHHADH, GPRIN3, SMPDL3A, IMPA1, ZNF583, SCAF11, KANTR, GPATCH11, ZNF703, ZBED3, COX18, SLC25A44, BLOC1S6, SMC1A, TLCD4, CCL2, PHACTR4, GLIPR1, DEPDC1, COQ10B, TIGD2, CNOT8, QSER1, PDHX, EMSY, SHROOM4, PRPF8, TMED7, UHMK1, HOXA1, CAMK2N1, MINPP1, IER3IP1, DLD, ITM2A, HMGA2, B3GNT2, TAF9B, FOXN2, FOXN3, PEX11B, NRSN2, ARL2BP, ARB2A, SLC26A4, SHROOM2, PABIR2, TTC14, MAPK1IP1L, CDC27, ZWILCH, YIPF6, H2AC13, HIVEP1, GNG12, SNAP25, HOXC6, FANCM, CEBPZ, ERC1, ARPP19, FNIP1, GAS2L3, PLBD2, PPP2R5E, CSNK1G3, VRK2, DRC9, ARID2, WDR36, MYOZ2, GPALPP1, MOSPD2, MAP1A, CCDC77, PCGF5, GNS, DTX3L, MCCC2, AMD1, MED21, CCDC121, PPP3CB, NCKAP5, PPM1G, SDCBP, DPY19L3, RLF, PAICS, MAMLD1, CALM1, GINM1, ZNF726, PRIM1, PAK2, NMD3, IFNGR2, SNAPC1, EFNA1, AMER1, COMMD8, GOLGA1, SCAMP1, ROR1, EXOC5, SEC24A, AFF3, CAPZA2, UTP23, RBM25, RNF2, LNPEP, RPRD2, ANXA1, TPP1, EPM2AIP1, ABCD3, TRIP11, CRTAP, ARID5B, TFAM, MYO1B, TMEM50B, RANBP2, MYLK3, PPFIBP1, CTLA4, ERCC4, CDK8, FAM161A, LUC7L3, PTP4A1, ZNF746, BTG2, NEK7, ZBTB21, TRNT1, RNF125, LRIF1, CGNL1, RANBP6, RERE, ZNF770, STXBP4, CCDC136, CXXC4, CSMD3, FIGNL1

Column: 41419_2025_8296_MOESM5_ESM.xlsx-DHX36_IP_LENT_vs_Ctrl-Gene_name
Genes (814): PTPMT1, HPDL, SLC12A1, TNFRSF10B, ZC3H13, EBP, MPP3, TRIM45, PC, POLM, DDIT3, MSANTD4, CBX3, PLCE1, COQ8B, ECHDC1, LDLR, SFT2D1, TWF1, PLA2G6, ATP6V0E2, SCRN2, ZNF121, ERFE, ABCC11, DLG1, PRPF38B, ST3GAL6, BBX, MTERF3, FSTL1, LGALS3BP, ZZZ3, FKBP3, SREBF1, OS9, KYAT3, TYW3, SNRPA, KRR1, UMAD1, KRT86, DHX33, SLC12A4, C8orf76, CEP15, MMP14, DNAJB9, HELZ2, CTLA4, U2SURP, ENOX1, SUGT1, ARSL, PGD, ORMDL1, PCOLCE, CHD9, STMN3, CCNYL1, ARHGAP20, CXCL14, TBK1, PKMYT1, UCHL3, DCAF17, CHMP2B, WAC, CLU, DCAF8, CERT1, WFS1, FBXW7, CCDC136, TACC3, IGFBP2, FKBP10, CCDC28B, SSR2, VBP1, FAM171A2, ZNF830, ARHGAP11A, SNRPE, HLA-F, NUDCD2, RELL2, LEMD2, POU3F1, TFAM, SNAPC1, PPP2R3C, TUBE1, NPTX2, SNX3, PAQR8, PLOD3, ARL15, BSG, ACTL8, SPC25, FZD2, SEC61A1, FAM217B, RFTN1, ZBTB1, ATF4, ECM1, TKT, ZC3H15, LRPAP1, TEKTIP1, TMEM50B, KPNA3, ZC3H3, MVK, DUSP9, H2AZ1, OXR1, CD276, ZFR2, BAZ1A, RAB11FIP1, GNG11, DNAAF2, MTRES1, MFN1, SMARCD3, COMMD8, LMNA, CEP70, EIF3E, MFSD12, TRIM63, WWC3, TMEM208, TAX1BP1, CNDP1, GFER, DNAJC2, DHCR7, ACSS2, CHST14, PALB2, ELOA, METAP2, PTEN, BRAT1, MT-CO2, HACL2, TP53I13, NKD2, CCNF, CEP19, KCNK10, HAUS2, KDELR1, NFE2L2, CTSH, MS4A15, MTF2, APLP2, HLA-A, SLC12A7, SGO1, EFCAB7, HDGF, TRAF7, CDC37L1, FBLN1, TNS3, TLR4, RRAGD, SUN2, MTIF3, DTWD1, TRIM59, ORC4, RCHY1, EMILIN3, SELENBP1, C21orf91, CAPZA2, MCFD2, MGAT4C, GPC1, GPBP1, PPWD1, CLOCK, LRR1, EIF2A, ZFAND1, TMED9, CCDC200, BCCIP, ZNF768, FGFR1, ATG5, UBXN2A, NT5M, BCAS2, IFNAR2, MYOZ2, NPAS1, ASIC1, TAGLN2, SRPX, CLCN7, PMP2, BCL2A1, BCAN, HADHA, REPIN1, PHTF1, EVA1A, UEVLD, STAM2, SCAF11, POLR2K, RPAP2, ASB4, SMC6, SYNGR3, SLC1A4, AHI1, RASSF4, CTNNAL1, SETDB2, USP1, GTF3C1, CPVL, IMPDH2, APLP1, CYB5R3, DDX24, FDPS, DHCR24, ERLEC1, DIPK1C, FADS1, BICDL1, TAF1C, ATR, C6orf47, PCCA, SOX8, CDH3, COLGALT1, CDCA3, RAB23, RBPJ, PSAP, MAST3, GLIPR2, NPC2, NANOS1, SFT2D3, RPAP3, SEPTIN7, CADM4, ANKUB1, PKD1, TASP1, LRRCC1, LPCAT4, NAGLU, RAB18, SNRNP200, CCNG1, CD151, SCAP, EHMT1, CEP152, MPHOSPH6, MCM8, OSR2, LGI3, IRF2BP2, SERPINH1, ZNF24, OSBPL7, SCOC, FGFRL1, FANCB, PAIP1, N4BP2L2, GGT7, ETV1, EIF6, SMCO2, NEFL, GRN, BRIX1, FZD7, GAGE1, BASP1, MPHOSPH10, PARD6G, HLA-C, GCSAML, GNS, CCDC82, EXOC6, RTN4R, SECISBP2L, TMEM14B, EIF1AY, C6orf89, CHST12, CCP110, TIPRL, PIGH, MAP1B, MAP1S, CLSPN, PDCD5, ADCK1, MED4, SCD, WBP4, MAP7D3, SMIM15, SRP19, FAM107B, DNM1L, SPTBN2, ARHGAP29, RFX2, PSRC1, KHNYN, SLC30A3, RECQL5, BIN3, ZBED2, CTBP1, SBNO1, GMCL1, SLC25A29, COMMD5, IPPK, WTAP, MYO10, TBC1D15, KIAA2013, FRG2C, ABCD3, DDIT4, HDAC4, MIGA2, HSPA12B, RELT, GPAA1, TRAPPC6B, ZNF561, DDX50, MAPT, RDH14, KANK3, CHPF, HEY2, PDLIM3, PRPF40A, PPID, WSB1, MT-CYB, KCNG1, KIF5B, ENC1, GGCT, HEG1, UBLCP1, TRIM48, HES6, SSB, FCSK, LYPLAL1, SPDL1, TPCN1, SUMF2, MAPK8, MOV10, POLD2, APBB1, ATP6V1C1, OR2C3, FGFR3, SNX9, TMEM132A, USP34, LAPTM4A, IL16, SGSH, RSL24D1, SAMD9, NIFK, TTC1, MMP19, PRICKLE3, MT-CO1, PCYOX1, HOXA9, LRP5, HIBCH, PHF3, HRK, TAF7, TANK, PCSK1N, OCA2, SUV39H2, ATP11A, NAV2, WDR5B, ADAP1, SLC19A1, BLTP3B, TAF9, FNDC4, SSX2IP, PMEL, TXLNG, SMC3, ORC3, DACT3, TLE2, PIGQ, SORBS2, PKD1L2, BMI1, SEC11C, NDUFAF6, PRIMA1, OPLAH, CETN3, TFEB, BIN1, EMP1, PCOLCE2, DIP2A, MOSPD2, RAB17, PARP10, DSTN, TCF3, LGMN, NOP58, BNIP2, HCFC2, MARVELD1, CUL3, TOMM20, THOC7, CLCN5, YIF1B, ATP1A1, RO60, ORC5, UBE4A, TTC3, DNAJC21, LLPH, NEMF, KIFC1, PLEKHA5, GLB1L2, RAP1GAP, NOVA1, CCDC91, MT-ND4, KIRREL1, ITGA7, ANXA6, CD46, HLA-E, RNASEH2B, OSBPL5, LIFR, ERP29, VPS26A, SMC4, ZNF850, CRTAP, TSC2, TLN1, PPIL4, FAM131C, ARL5A, USP47, MIS12, TAB2, ECE1, LTV1, BLM, LZTR1, ITM2C, SMC5, IGSF8, SMTN, SH3PXD2A, EIF1B, KLF11, P2RX7, SNX13, UCP2, CEP290, CERS2, PLEC, CWC27, PDCD10, MMP17, MLEC, ARSA, TRMT10C, ASNSD1, HERC4, TCIRG1, ESCO1, SPR, HMGCS1, AP1AR, RPAP1, CORO7, MTRF1L, TRDMT1, LMF2, RAD17, SIPA1, FAM124A, DBP, HSBP1L1, ALDH1A1, ARHGEF1, ARHGAP18, SMARCE1, DCUN1D1, FADS2, ST6GALNAC1, SLC22A17, PHAX, TCN2, GRAMD4, SPRED1, ZCCHC9, ADGRA2, TMEM9, ASMTL, C2orf72, UBE2O, STARD3, TRIP10, GLIPR1, EXOSC6, NSA2, C1GALT1, ACADM, ASB2, CIP2A, CERCAM, CEBPG, GON7, MYNN, ATG4B, CBX7, PCNP, CHMP3, HLA-DMA, CALR, CPED1, FSIP1, JAG2, RCOR1, PPP4R3A, ADD1, SREBF2, GSTT1, PTS, DNM3, CHD7, TANGO6, ARHGDIG, TUBA1B, RADIL, TSLIG3C, OGFRL1, UBXN2B, TMT1B, MLLT3, DCTPP1, NOS2, REV3L, EGFL7, GLMN, IL11RA, HDHD2, UCHL5, MBD4, PHETA1, ALDOC, SLC47A1, PROM1, GTF2H1, KRT80, KRT81, SDC1, ATAD2, ZNF12, FASTKD3, CCSER2, NOX4, HDAC2, EVA1C, KIF7, PDE2A, MKKS, YME1L1, KRT10, ARHGAP5, KCNAB2, SLC38A10, MEGF10, HSPA4, CTSF, EBAG9, ZNF770, AMIGO2, RPF2, MT-ND4L, LSG1, FCRLA, DENND6A, DUSP6, HTN1, NUDCD1, CHAC1, MYOF, GTF3C6, BLOC1S2, CHORDC1, RCN3, MAGED2, PMP22, ZDHHC9, LYAR, RNF5, ADAMTSL5, TP53INP2, HMGCL, HPGD, PLTP, PLAAT3, APOLD1, FITM2, WFDC1, CEP170, CCNC, NSRP1, SDAD1, FHIP2A, FGFR1OP2, RWDD1, FAM234A, ENG, PLXNB2, FBXO9, SBDS, CDK18, TDO2, CKAP4, GRIN2D, SMC1A, RAP1GDS1, TRNT1, EXOC5, PARVA, RND3, HSPH1, NPM1, ACP5, CLPTM1, FGD3, TTF1, TPD52, CCNH, NFATC4, C6orf62, LIMS2, MRPL1, ZCCHC24, SLC30A9, DCAF15, C8orf88, EMC2, INSIG1, PLEKHG4, UBE2V2, BACE1, VPS54, TNFAIP6, ADAM15, RAB5IF, GPKOW, MIB2, EXOC7, PLEKHA1, ZNF773, SLC75A1, SCFD1, DUS4L, EML2, FZR1, ZNF799, VCF1, ZNF26, PUM3, CTSD, RUSF1, TECR, CEP55, DENR, TMEM126B, SRPRB, MRTFB, TMEM126A, CDK1, GALNT1, CLSTN1, RBBP8, TMEM161A, SNRNP70, ANXA1, TMEM259, LRRC58, CCNE2, CPM, PPP2R5D, PLXNA1, BRCA2, BCLAF1, GTF2H2, DHX29, RABGGTB, NAE1, ZWILCH, POLR1F, CXXC4, TMEM198, SKA2, B4GALNT1, CFAP97, DPP8, CPSF1, NRXN3, RRP1, STK17A, PRPF39, CASS4, ETF1, REEP6, HNRNPA0, TOP2B, RIMOC1, ZFAND2B, TECPR2, RB1CC1, EXT2, ADSS2, EPHB4, OBSL1, ZNF438, HAT1, TRAPPC13, MAP7D2, ADCY3, MYLIP, CDC27, ABI2, PNRC2, ARL4C, PDCD6, ZDHHC18, MMAB, ARHGEF10L, MRPL49, SRRM3, TACC2, SLC2A6, TMEM109, CLK1, BCAP31, LNPK, LTBR, RNASE1, ARID5B, CHID1, CIZ1, CSNK1G3, MRPS10, CP, ROCK1, PIK3CA, USH1G, MME, NUF2, MVD, TRAK2, VGF, GSTM3, GNL3, RFT1, MAP4K3, SELENOO, RBM25, SCD5, VAPA
